Paper: PMC8262205
Source: Rummagene, which extracts columns of genes from supplementary tables. Genes are given as human symbols even where the study used another organism, and not in the table's order.

Column: pore-27-597527.nxml--Regulation
Caption: of which CYP3A4, NR1I2, and CYP8B1 ranked first were selected as down-regulated hub genes (**Table 4**)  Hub genes analysis of common DEGs by Cytoscape, MCODE and cytoHubbaUpBUB1TOP2ATPX2DLGAP5ASPMUBE2CCDC20MKI67BUB1BDownNR1I2CYP8B1CYP1A2ESR1TATPCK1SLC10A1ARCTH
Genes (18): AR, ASPM, BUB1, BUB1B, CDC20, CTH, CYP1A2, CYP8B1, DLGAP5, ESR1, MKI67, NR1I2, PCK1, SLC10A1, TAT, TOP2A, TPX2, UBE2C
